Paper: PMC10122840
Gene lists read by software from the paper's tables and supplementary files (Rummagene). Names were converted to human gene symbols, whatever the organism studied; row order is not kept.

Column: peerj-11-15246-s001.docx-0-Sitokin_Adı
Caption: Cytokin array layout  Click here for additional data file
Genes (42): PGF CCL1 BDNF IL4 CCL2 KITLG MIF CCL7 CXCL9 IL7 TNFRSF11B CXCL10 CCL17 EGF GDNF CCL8 NTF3 TNFSF14 LIF IGFBP4 CCL23 IL15 CCL5 TIMP1 SPP1 IL5 IL2 OSM FGF4 FGF6 IL6 IGFBP1 IGFBP3 CXCL13 FGF9 FGF7 IL10 IL3 IL13 IFNG NTF4 HGF
